Source: Rummagene, which extracts columns of genes from supplementary tables. Genes are given as human symbols even where the study used another organism, and not in the table's order.

Genes (25): ADGRA1 AOX1 B3GALT4 CAVIN3 CERKL EFCAB10 ESR1 EYA4 FBLN2 FLOT1 GALR1 GRB10 MARCHF11 MFSD2B NKX6-2 POMC PRRT1 RXFP3 SLC34A2 SLC5A5 TBXT TNXB TP73 ZNF177 ZNF85
Column: cam40004-1079-sd1.pdf-3-Gene
Caption: parameters of the NPC patients in the discovery and validation sets are listed in **Table S1**

Genes (28): ADAM32 ATOH8 ATP5MC2 BCL2 CCDC63 CCNJ CDKL2 CENPV CHFR CMTM2 COL26A1 FABP3 HOXA9 MEIS1 MYO15B NIPAL4 NKX2-6 PAX1 PHF11 RHCG SCRN1 SLC32A1 SLC35G2 TGM2 TOX2 TRIM31 UPK3A ZNF486
Column: cam40004-1079-sd1.pdf-4-KCNS1
Caption: parameters of the NPC patients in the discovery and validation sets are listed in **Table S1**

Genes (29): ALX4 ATP10A CACNA1C CD300LG CELF2 CLSTN1 ECRG4 EYA4 GALNT14 GALR1 ISM1 ITPR2 LOC728743 LY6G5C MEIOC NCR3LG1 NKAPL NR2F2 OLIG2 PCDHGA4 PPP1R18 PRR18 PYGO1 RXRG SLC2A14 SOX8 TACC2 TRIM71 VSX1
Column: cam40004-1079-sd1.pdf-5-ATP10A
Caption: parameters of the NPC patients in the discovery and validation sets are listed in **Table S1**

Genes (23): CLIP4 DAB1 FREM3 GAREM1 GJB2 GPR135 HPSE2 LTF LYPD5 MARCHF1 ME3 NOTO PPP1R14A PPP1R16B PRRT1 RAB37 RALGPS2 RASSF1 RERG SERPINB6 THBS2 TRABD2A ZNF582
Column: cam40004-1079-sd1.pdf-6-NPHS2
Caption: parameters of the NPC patients in the discovery and validation sets are listed in **Table S1**

Genes (24): CASR CCNA1 CLDN6 EDNRB ERLIN2 EYA4 FAM162B FBRSL1 FHL3 GAREM1 GFI1 GRK7 HOXD11 HPDL NID2 NTM PDPN POPDC3 QPCT SHISA3 SOX1 SPATA32 TWIST1 ZNF471
Column: cam40004-1079-sd1.pdf-7-HOXA11AS_HOXA11
Caption: parameters of the NPC patients in the discovery and validation sets are listed in **Table S1**

Genes (28): ADAMTS16 ADCY8 ALDH1A3 ARSG ATP5MC2 ATP6V0E2 BCR CA8 CCND2 CD8B CERS2 CIMIP1 GATA5 HHIPL1 IL12RB2 ITGA8 LHX5 OR2L13 OXCT1 RASGRF1 SLC22A16 SLC6A20 TCN2 VENTX VPS37B ZNF154 ZNF232 ZNF701
Column: cam40004-1079-sd1.pdf-8-ACTN2
Caption: parameters of the NPC patients in the discovery and validation sets are listed in **Table S1**

Genes (31): ADCYAP1 ADHFE1 ALDOA C10orf53 CCDC170 CCDC60 CCND2 CLIP4 CRACR2A CTPS1 CYP11A1 ESPN HOATZ IL6R KCNA3 LYNX1 MKX NEUROG3 NKX2-2 PDE9A PGLYRP2 PNPLA5 REC8 RPL37 SOX14 TBX21 TXNRD1 ZBTB18 ZFP42 ZNF257 ZNF98
Column: cam40004-1079-sd1.pdf-9-NID1
Caption: parameters of the NPC patients in the discovery and validation sets are listed in **Table S1**

Genes (10): ADHFE1 CARD11 CR2 GALNT16 GRIA4 H4C6 HTR1E KHDRBS2 LRRC3B NCMAP
Column: cam40004-1079-sd1.pdf-10-SLC10A4
Caption: parameters of the NPC patients in the discovery and validation sets are listed in **Table S1**

Paper: PMC4529346
